Paper: PMC12983077
Source: Rummagene, which extracts columns of genes from supplementary tables. Genes are given as human symbols even where the study used another organism, and not in the table's order.

Column: v1.xml-Table_1-Protein
Genes (10): SS18, HNRNPU, BRD4, ILF3, CLOCK, JMJD6, SS18L1, TIAL1, CNOT2, CLINT1
